Source: Rummagene, which extracts columns of genes from supplementary tables. Genes are given as human symbols even where the study used another organism, and not in the table's order.

Genes (2372): MEX3D, RASSF3, KLHL22, KIDINS220, ASXL3, TLN2, VRK2, PHC3, VEZT, SLC75A1, ZDHHC11, IGSF6, PSCA, FRK, MXD1, HNRNPA2B1, CCDC88A, ARHGAP35, MOB1B, FAM227B, MSX1, SACK1E, CFAP251, MIER1, MAPK10, VPS39, GLCCI1, ZFHX4, GATAD2A, C4orf46, CCR3, HMCN1, SPRED2, CHRM5, GPD2, PRR5L, PREP, KLHL24, CDC20B, ALOX5AP, SGMS1, RERE, PCID2, LRRC9, ZHX3, CDKL1, MAP2, SPOCK3, MAN2A1, EML1, PLEKHG5, KCTD15, MSH6, SMOC2, TEX22, PTRH2, CBLN2, SRSF12, CHL1, CRTAP, HSD17B14, MYO6, IRS2, HOXA5, IL6ST, GRB10, NPHP4, MYEF2, NME7, MICU3, KCNT1, PLEC, SLIT2, CORO1A, SMAD4, ARHGEF26, TMC1, TCF7L2, SAMD13, CBLB, RALGAPA1, RSPRY1, MAPK14, CREB3L1, PPP3CC, SLC6A6, MCC, CA2, PXT1, CEP120, CDC42SE2, PPFIA1, PDE4DIP, CPLANE1, SAMD8, GPC6, XKR4, SBF2, OR2L13, RIN2, CPEB3, RBFOX1, FILIP1L, PDLIM3, SPESP1, IGLON5, AP2A2, PDE1C, SEMA5A, BBX, OLFML3, CCSER2, MYO9A, GPR158, ZNF66, MSH3, MEX3B, CD200, CSNK1G3, TMEFF1, GLUD1, PCDHA1, FTCD, GFRA3, TMEM63A, DAPK2, MBNL2, NUDCD3, TBX21, C1orf116, FBXL20, PHACTR1, WASF1, CTNNA2, LRRC8C, KLHL32, STIMATE, DYNC1H1, SRGAP2B, MIDEAS, NTRK2, DNAJC5B, NCOA1, HIBADH, TTC39B, CBFB, DRC11, ADGRV1, FAM241A, RNF185, ST6GALNAC5, PLPP1, DMRT3, NLK, ACAA2, CLDN7, LMNTD1, GNPAT, ZCCHC7, PPP2R2A, FBXO43, MRPL44, ZNF367, PTGR2, NRCAM, KANSL1L, MTOR, TUBGCP3, POTEM, MMP11, DNM3, TLK1, GSK3B, FCHSD2, MYADM, CRLF1, RBM11, CMC1, CHSY1, LMNTD2, ANKRD36C, RAB10, ACAP3, XPA, FAM53C, ZSWIM5, GPSM2, TMEM63B, SPTBN1, SPATA32, TMEM200B, INTS4, CDK19, WAPL, RILP, HSF2BP, POLK, MAP3K7, LPCAT1, METTL24, SLC35B3, CFAP52, C1D, METTL16, DYNC2H1, NPC1, SMC5, TYW5, LIMCH1, TAFA1, C1orf198, SLTM, ZNF534, IFITM2, BKGD, TMEFF2, ANO4, EIF5A, DNA2, CCNI, TRIM47, ALDH8A1, GTF2E1, MGAT4A, NIPAL2, WDR48, CDK17, TULP4, ELF1, PTPN13, PCGF2, PABPC1, SETD2, PAFAH1B1, MBNL1, ZC3H12C, TOR1AIP2, ZNF91, AP2B1, GPR141, PAQR6, PLA2R1, COG6, SSBP4, TBC1D23, LTBP4, GLTP, TFAP2B, KIF26B, SACS, EID1, RPS10-NUDT3, SLC6A15, AVEN, ARMC1, PYGL, B4GALNT4, AGO3, POTEG, ZFYVE19, B4GALT1, ADAM12, PSD3, TEX14, SPMIP5, PTPRA, CHMP4B, LIPC, TCF21, MYO1E, RBL1, NFYB, RASA3, AGO2, BRINP2, MAP4K4, STAMBP, CACNA2D1, TSPO, MITF, SIK2, KPNA2, ATM, KANSL1, AHCTF1, TES, SNUPN, PYM1, OCLN, ASS1, TMEM14B, PIP4P2, TBL1XR1, KCTD1, NEGR1, ASH1L, GUCY1B1, RNF115, SLC39A4, BCL2, TMEM217, PCDH17, ITPR3, SYNE1, APCDD1L, PDE4B, WNK1, PARD3B, CMIP, EPS8, APIP, HIVEP3, SCFD2, ANAPC16, SRPK1, PRNP, SIK3, TMCC3, EWSR1, FAR1, RFX2, GPHRB, CFAP77, ACO1, USF2, KPNA5, SERF1A, KCNK1, IKZF2, AGTPBP1, TANK, PITPNB, SERPINB11, PPP1R1C, FAM171A1, CAST, UBE2N, KIAA1217, IFT25, KAZN, CROCC, PDE5A, TAFA5, SCN5A, KATNAL2, ATG16L2, GRID1, RAB1A, CBFA2T2, TMEM132C, CBX2, CCDC146, HDAC4, RYR2, OSTF1, ABHD12, DTHD1, SLAIN2, RXRA, TZMP1, TRAPPC5, BPI, SH3GL2, JAZF1, PLXDC1, PGS1, PACRG, TOP1, MRPL42, PXYLP1, GMDS, THAP4, FANCA, SOS2, TMED5, NRXN3, RAF1, EPCIP, MYH9, WDR59, GARRE1, KCTD9, RFPL2, NBAS, ARHGAP12, DCAF1, FAM114A1, DYRK1A, TFB1M, ESYT2, EEF1E1, ANK3, CPEB2, SLC9B2, VDAC1, CERT1, ARMC2, PSMA1, SH3BGRL2, USP17L28, POLI, AKAP19, EPS15L1, LMTK1, PSMD14, TRIM9, ANKS1B, UMAD1, NRBP1, PPCDC, LCORL, H2BC5, ELMO2, SNX14, SGK1, CDK14, RICTOR, C9orf85, OSGEPL1, ZNF420, DTL, FRAS1, CXADR, CCNY, RBPJ, PRMT3, PRKAR2A, PSMB2, INPP5A, RBBP5, SNRPN, ATP2B1, RNF38, CCDC93, WRNIP1, ERGIC2, PI4K2B, TRAPPC8, GLE1, FNIP2, GPR22, GRM1, GPR107, OTUD4, PCDHGA1, MYT1L, VPS13D, PTPRM, TYW1, MAST2, LYG1, NEK7, BRAF, ST3GAL3, SLCO1A2, OBSL1, SPINK6, CEP20, UBE2D2, SORL1, GAB1, CDK5RAP1, TNFRSF18, GRHL1, ENAH, KCTD7, SNX29, COPS7B, ZNF891, RELL1, SCRN1, ZNF638, SYT15, SLC25A21, TNIK, GFI1, LRRC70, RASA1, PTPRU, RUNX2, PVR, PLSCR1, DOCK4, MED16, ROS1, MCM8, LONP2, INTS6, GARIN2, TGFBR2, GREB1L, LMF1, LETM1, LRBA, DOCK10, RCAN2, PREX1, CCNF, MKRN2OS, BSX, NKX2-2, HYDIN, PRKN, CCSAP, KIRREL3, TRMT10B, CHN2, UBE3A, ATP8B1, VPS37C, ZNF560, SGCD, TMX3, GABBR1, ZC3H13, UBR5, ATG4C, ZNF33A, VWA8, ZNF100, SUCLA2, PCCA, ARHGAP15, TNFSF13B, EEF2K, SKP2, CENPU, ROCK2, NMT2, BTBD9, STX18, TACC1, PHF3, ATP11B, EMX1, HYCC1, TTLL7, ABHD17B, TYRO3, SOBP, PDE3A, RBM19, GOLIM4, GNPTAB, ANKRD36, EIF3L, PTPRB, FARS2, SPAG16, PLEKHM3, ETFA, MYH10, PWWP2A, GPIHBP1, PLEKHA1, MRPS22, STXBP5, KREMEN1, ZNF708, PRKACB, ANKRD26, AJAP1, ANXA2, NCK1, SEC14L1, URB1, CLCC1, EGFR, MRPL41, SCAF8, VPS26C, ARB2A, AFG2A, ABCA8, MEGF10, ITPR2, MTA2, ZNF615, LLPH, TPPP, TPST2, NEBL, GREM1, GPT2, CCDC60, SLC35F4, MAMDC2, ASTN2, ADCK5, RIPOR2, PCDHA6, MUSK, B3GNT7, DHX9, WDFY3, NLGN1, PDZD7, SLC44A1, APLP2, FLNC, MYCBP2, CTCF, TMEM165, LRCH1, DNAJA1, KDSR, NIPBL, PANK2, NSD3, LRRC7, COL6A2, ATF2, MARK2, DOP1A, HTT, SCAPER, AFAP1L2, MGAT3, MTSS2, ODR4, RPTOR, NIBAN1, MYNN, FNTA, MBIP, SLC4A10, RBM39, FRS2, LARGE1, HSD17B4, USP3, RUNX1T1, APP, ITM2B, ADAMTSL5, ARHGAP21, HOOK3, COX5A, MAP7, ZNG1F, MYLK4, CAMSAP2, MIDN, CBX1, ZNF699, ZNF254, ZBTB21, STX10, SMAP2, HERC4, PUM3, GAD1, ARHGEF7, CTNNA3, BAZ1B, ZEB1, USP40, SAMD11, KITLG, GALNTL6, CD47, FAR2, PACS2, IQSEC3, MYO3B, PPARD, IRAG1, SOX5, RLIG1, EPB41L2, KRCC1, CCNH, ZNF800, BCKDK, AKNA, BRPF3, OR11H2, TBCA, CTTNBP2NL, HMGA1, INVS, SMARCA5, PIKFYVE, CUL1, ADNP2, ALG10B, ZBED8, TMEM63C, ZBTB44, CNOT7, TMEM145, ACP7, ANP32B, FBXL5, CLDN23, KANK1, RNF220, WWC1, HERC2, AFDN, PNPLA8, TUBB2B, KLHDC1, ADAMTSL3, ZNF133, XYLT1, HNRNPD, PAK1, FSCN1, ERBB4, FOLH1, ADGRL3, MCMDC2, CACNA1G, PRKD2, B4GALT4, GLCE, DIS3L2, TBCK, INTS3, WWC2, ENOX1, C1QTNF7, RAPGEF6, REV3L, ANKRD17, CNOT6L, MOB3B, MAP4, STRN, SLC66A2, ZNF106, PHKB, PDE11A, PRKG1, MED13L, FXN, PRKCH, SFTPD, SH3RF3, STXBP5L, C4A, ARMC8, ARHGAP5, SPATA13, DGKE, EIF4G3, SYT3, ASXL1, DGKB, AKT2, ATXN1, BRD4, UNC13B, SRGAP2, NKX6-2, PPFIA2, PTPN11, BIRC6, POT1, NR1D2, SKAP2, TMCC1, ANTXR1, SCARB2, PAN3, DCAF10, SLC35E2B, DUS4L, FRG1, MLLT10, ADNP, RNF157, GAMT, RECK, PTPN2, PRKAA1, PPP1R21, WBP11, SCAI, RAB2A, C4B, RELN, PPP1R12A, UBE4B, PTN, CYP19A1, PCDH9, POC1B, SLIT3, KMT2C, ACAD11, RUFY3, RALGAPB, CDH2, ZDHHC2, HSD17B3, SLMAP, PHF10, UHRF2, NUP107, JARID2, TEDC1, CCDC25, FOXN3, DTNA, AATF, CYBRD1, CHKA, STON2, RNF6, MEF2C, BNC2, DNAH14, APLF, SLC38A1, HNRNPU, PIGK, GABRB1, SRCIN1, EPS8L2, UBR3, SP3, RHOBTB3, MRPS28, NFIC, SS18, MAN1A2, DNAJC10, ACSL3, KDM2A, USP6NL, SRSF6, TNNI3, PRR13, ADCY8, TMEM59, HOXC10, TENM2, TTC23, TPST1, TOM1L1, CARMIL3, ZNF544, UBB, TJP2, CPSF3, C5, DMTF1, UVRAG, BEST1, PPP2R2B, GPC5, POLR3F, SPATC1L, POU2F1, VMP1, MOB1A, ACACB, GOT2, LRP2, PCDH7, PREX2, TRPM3, ICOSLG, MYLIP, SESN1, NIF3L1, CYTH1, IKZF4, CATSPERB, PDK4, ZUP1, ASCC3, TMEM117, CAB39, ARAP2, PPM1D, PALS1, CNOT6, NLN, PCGF3, MAP3K9, PIGN, KDELR1, TSPAN5, SEC11C, MPRIP, SOS1, HSPBAP1, TMEM260, UCKL1, ACSF2, SLC39A10, GPM6A, COMMD10, BCAM, ZFYVE28, CENPT, MAD2L2, SVBP, PCMT1, HCFC2, BTBD2, EYA3, GABRB2, SHISA5, MED13, SHLD2, YY1, HIVEP1, RCN2, LNPEP, S100B, SYCP3, GOLGA6L6, MKNK1, FARP2, GNAQ, PJA2, KTN1, FBXL7, NUP93, PPP1R9B, SSBP2, ZSWIM7, GALNT11, CYP20A1, HR, FBH1, EIF2S3B, TMEM26, ACTN2, ATP8A1, NOVA1, SH3D19, SLC16A1, BTBD8, EXOC6B, H2AC13, VEGFA, KLHL11, PEX7, ZBTB12, CRIM1, UPF1, CCDC57, ZNF763, ZMIZ1, DNPEP, SAV1, MYRIP, PFDN4, DST, SP6, ANO1, LAMA5, AP1G1, CAND2, NHEJ1, CEP57L1, ZNF787, TET2, UTP20, TRPM7, CGREF1, KDM4C, RAB14, ZBED5, BCL2L14, PNPLA7, PDE7B, LEKR1, UGCG, PLEKHM2, CRLS1, SPRN, ZNF263, ERCC4, CAMKK2, FDX1, PLEKHB2, SMARCA2, MTREX, COL9A3, COMMD3, LHFPL6, STARD13, CACNA1D, ACTR5, SLC5A8, CMTM4, ELMO3, MOBP, PEAK1, GALNT17, AP4B1, RNF7, PRELID3A, MBOAT7, AOPEP, KRABD5, OXGR1, DNMT3A, GALNT2, MAN2A2, ZNF84, NFATC3, CHP1, TMED7, TOP2B, RASGEF1C, GCLC, MEIS1, ELAC1, METTL3, KMT2A, MAFA, ST8SIA3, CENPP, C10orf67, IFT88, ALX3, PACS1, RAI14, XRN1, DSCAML1, FEM1C, STIM2, MRPL22, ETNPPL, AUTS2, AGMO, CPD, KATNIP, DDX23, MANSC1, TAB2, KLHL2, TRIM5, ZNF329, RAD54B, ELP4, DPF3, PHYHIPL, TRIP12, SCYL2, NOL6, UTRN, VANGL1, PRKCE, KIF6, P2RY12, BANP, HIPK2, AKAP10, ITPKB, MAPRE3, COPS3, GXYLT2, NT5DC1, DNHD1, TMEM247, SEC14L5, PHLPP1, MEOX1, MTERF1, HELB, HIP1R, FGL1, LIN52, SYNPO2, SLCO6A1, TBC1D32, RC3H2, RABGAP1L, INPP5D, CCPG1, IQCJ, RASAL3, BCL2L13, FOXO6, SREBF2, EDIL3, ZNF221, GLIPR2, NMD3, CSMD3, TECPR2, CDC42BPA, TARS3, CYYR1, CAPN15, RGS19, NUMA1, CSMD1, SCG2, FBXL3, BRINP3, DYM, RAD23A, NAA15, MSI2, RALYL, HIVEP2, RMDN2, GOLGA4, CHD6, UCHL5, CPQ, FAM178B, RB1, NFIA, GPATCH2, USP47, MYO1B, NFAM1, MSANTD4, PHLPP2, CDC50A, NCAM2, PGM2L1, NAA60, CDH26, FBN1, FAM135A, PLPPR1, TSG101, CAMKMT, SRPK2, TMEM135, SKIL, KIAA1328, CHMP3, CEP170, USO1, DAB1, RAB27A, METTL15, MGAT4C, MAPKAP1, AP1S1, ERVV-2, UAP1L1, HERC3, SMIM26, FOXP1, ST8SIA1, RWDD2A, COLEC12, BMPR1B, TAF4, GPATCH8, GTF2F2, PRTG, NOG, NAALADL2, ANKRD50, THSD7A, EFCC1, NOTCH2, RYK, SPAG9, LRRC8B, TRAPPC9, LINGO1, HSD17B12, DHX36, EML5, TPR, CCDC170, EHMT1, SLC9D1, NAA16, BCL11B, CNOT4, SORT1, SAP30, NEDD9, SH3BGR, ANKRD18B, NNT, CNTNAP4, SLK, PLCB1, SPART, SLC20A2, FRMD5, SNAPC4, TMEM250, RNF130, STARD7, RAB3GAP2, HDAC9, UBE2E2, TP53TG3C, BARHL1, EXOC6, FAM124A, KCNH8, CKB, SLC45A1, TOMM20L, CREB3L2, CCDC183, AHI1, CYRIB, MPZ, AIFM3, XXYLT1, WIPI2, PON2, RRBP1, GALNT15, CDH8, HYAL4, EDEM2, DTNB, LRRC4C, DPH6, SLC25A13, ABI1, C2CD4C, ZBED11, RGPD8, NUBPL, WNT10A, ARHGAP24, ILRUN, SNRPD3, TSGA10, PKD1, RPA3, PCDH10, ECT2, ZBTB20, MOCS2, CDC14B, DYNC2I1, GALK2, SLC3A2, FUT8, ARL13B, SAMD14, NSD1, NFIB, CREB5, MUC13, NFASC, SOWAHC, SPPL3, PEX5L, AOX1, KIF2A, PPP1R12B, NUBP1, SLBP, NECAB1, TOX2, ERN1, KIF13A, UNC5C, QTMAN, MECOM, RANBP2, SLF1, NUP205, TMEM87B, SLC30A10, ARAP1, SEC61A2, UBE2Q1, PTPRK, ZNF713, TTC27, MYBPC1, NF1, BAZ1A, METAP2, HEATR5A, STAP1, RASSF8, DHX35, MKLN1, ELMOD3, THEMIS, B3GNT5, CACNA1E, ZRANB3, TTC8, FANCC, ALPL, TTLL5, SOX6, TNIP2, MLLT1, NFXL1, SMARCD3, ZNF706, KLHL17, DBP, SIRPA, ACVR2A, CDIN1, TRAK1, SLC5A11, ADK, SPATA6, ORC2, GET4, PSMD1, EVL, EPHA3, RABGAP1, SPATA1, TCF25, SHTN1, SLC23A2, RAB3IP, CPAMD8, NCOA2, ORC5, INTS9, CNOT2, PPM1N, MXI1, KAT6A, TMEM167A, TIAM2, SENP6, RBFOX2, EPHB4, MAP4K3, KIAA1958, PUS7, HMX1, SERPINI1, LRRC49, TATDN3, TTLL11, USP15, HYCC2, ZNF506, ZNF726, SLC6A13, PRPF40A, ITIH2, DPYSL3, DNAH2, DPH5, PTPN12, LRCH3, PICALM, AHCYL1, EMSY, ZNF816, GRIA4, FMNL2, MS4A6A, SAP130, REM1, BPNT1, TMEM178A, ABCC4, SRRM3, NHSL1, CYRIA, ARID1B, RBIS, DLC1, BRD10, CALN1, INSIG1, EPHA7, PLEKHG7, DLG2, GATAD2B, KIAA2013, TBC1D14, RC3H1, ESD, FRYL, SNRK, RGPD1, CHRNA2, CSRNP3, SAP30BP, TIPARP, DENND1A, ARFGAP1, NCAM1, NGLY1, ZNF141, PHF21A, GNGT1, TCF12, SERPING1, MED12L, CAP1, SFI1, MRPL45, FNBP1, NRP2, AP3B1, KCNMB3, DENND2C, SLC22A15, CYTH2, PRKD3, GFPT2, PIBF1, PADI2, CMTR2, AGFG1, ITPRID1, FAN1, ZBTB3, ATP6V1C1, CTIF, PLCH1, BICD2, SLAIN1, FAM168A, CYS1, DGCR6, CASZ1, LMBRD1, ZNF846, GNB4, ERP44, DEPDC1B, DPYSL5, STARD9, APPBP2, LPA, TBC1D22A, SPOPL, ZNF407, CRADD, CNTN3, ABAT, ST13, TRIM44, CHRM3, KANK2, FYB1, DIP2B, KCNMB4, BCAS1, ATP6V0D2, AADACL2, MAN1C1, HNRNPA3, PBX3, NYAP1, RIOK1, TBK1, PTK2, SESTD1, STX12, FUZ, CDH19, MACROD2, LRATD1, INO80D, SSH2, IL17RD, ARL6IP5, PLD1, DTD2, RASAL2, KCNJ3, ST6GALNAC4, EPS15, MCUB, STK4, SLC9A9, IDO1, ALCAM, ZNF391, BLMH, LARP7, MAPRE2, USP30, LHX8, GULP1, LRIG3, PTBP2, MRTFA, AGPAT3, EFHB, CADPS2, SAMTOR, OR10G3, RFX7, PAOX, TTC21B, SEC24B, CTNNA1, PRDM16, LMO3, BAZ2B, ARL6IP6, RECQL, MMS22L, TNPO1, LMBR1, SAMD4A, ARL5A, BLTP1, ARFGEF2, CBR4, MGAT5, ARHGAP26, ADD3, ZDHHC14, FASN, GPHN, TMTC2, FKBP5, TM9SF4, NDST3, IGF1R, CHD7, PPOX, CHD1L, INIP, SPIRE2, DCK, NPAS3, PKNOX1, GBE1, DBR1, YEATS4, MTFR1L, USP25, CLIC4, ATP2B4, XRN2, GPR180, ANKRD42, ACBD6, PICK1, GAS1, SMN2, HOXD4, VWCE, PELI1, URGCP, SRPRB, HSD11B1, NAV2, WIPF1, MBD5, ATL1, ZDHHC8, ADAM28, GABPB1, ARID4B, CELF5, IRX4, ADCY5, JMJD1C, NMRK2, MTMR10, PRUNE2, ATAD5, CPM, WLS, ANKRD40, NAA30, LPAR1, SCAMP1, AQR, ATP6V0A1, INTS13, LARP1, PTBP3, FNIP1, ESRRG, AS3MT, ZFC3H1, GAREM1, OSBPL11, ARHGAP42, ZNF423, ATG16L1, PLCL1, TRMT13, RPRML, RDH11, EFHC1, SRP54, NFIX, GINS2, EYS, R3HDM4, IARS2, SMIM12, PPP2R1B, CDH1, DOCK9, DPP10, C1QTNF1, KLHL5, SLC11A2, MYO1D, FAM120B, UNC79, ATP6V1A, C1orf21, ZNF705A, ADIPOR2, PRIM2, CABCOCO1, MCF2L, LRMDA, CNTNAP2, RANBP9, MORN1, COL11A1, FABP3, RECQL4, ADAMTS1, SCGB3A1, SPIDR, STON1, GALNT5, RABEP1, RNF111, RAB11FIP3, MCF2L2, ZMYM5, ZNF644, FBXW11, MCU, PALD1, ZNF140, ABRAXAS1, ENTREP3, ARHGAP25, HNRNPH3, FGFR2, DCC, SEMA3A, PRR4, BACH1, TMEM167B, VPS13C, CTNNBL1, PPP3CA, CEP350, CCDC91, PIM1, ADGRB1, SNX10, MTHFD1L, MTF1, UBA5, BCHE, SLC49A4, RASGRF2, ZBTB18, ATF7IP, KAT2B, DUX4, SLC47A1, FAM76A, PRSS56, NAE1, BPGM, SCG5, SLC18B1, PRKCA, THADA, LAMP5, FAM177A1, HTRA1, DNAJC3, CACUL1, SLC13A3, SOST, CSMD2, IQGAP1, SLC50A1, ZNF283, CHD1, TNKS, AMZ2, WWOX, PKD2L1, ACSL6, ITGA2, SGK3, CEP170B, PDS5B, TPP2, GRIK2, TANGO2, TBC1D12, SGCZ, MIB1, KIF2C, DDHD1, PSPC1, GALNT13, XRCC4, DDX17, FOXB2, GLDN, OSBPL1A, SLC18A3, HSD11B2, MED17, ZSCAN10, NTN1, C2CD5, COPA, LRP1B, ZNF444, TRAPPC10, NCKAP5, EVI2A, FIGN, LRP10, NT5E, SERGEF, ZNF71, ST18, GPBP1, ZNF532, MTMR7, TRIO, DTD1, GDNF, DIP2C, FAM193A, SH3GLB1, PIK3CB, ABR, SPEN, CDK13, FGF14, NRXN1, MYH14, AMH, CNTNAP3B, ARHGEF12, TLCD4, RCAN3, NOVA2, MVD, ITGB5, GPBP1L1, BRD7, FARP1, CRB1, FBXW7, ZDHHC20, RPRD2, ELOVL2, SORBS3, ZFAND4, ZDHHC21, FLACC1, USP32, ZNF462, TMEM131, CLUH, KDM4B, ESRP2, RIPK1, PLAA, ASB16, RASGRP3, ANKRD65, TPD52, SAMD12, CEP85, PKD2, MRPS9, C5orf63, RHOT2, RNF125, RFX4, TSEN15, DENND4C, MED9, FER, SERF1B, FNDC3A, GEMIN2, ABCB10, ZNF148, MFSD6, SMC6, TTL, ARSB, PFDN1, RAP1B, BTD, ST6GALNAC3, GTF2IRD1, URI1, RAB40B, PRKDC, REST, ADAR, RNF13, UTF1, MEMO1, KRIT1, TLE1, RNGTT, ZNG1E, MRPL48, PCDHA5, TEX10, SIPA1L1, ZIC1, PROK2, CSNK1D, PPFIA3, TSPEAR, BLOC1S6, SLC35B2, NCR2, COA1, RPS6KA2, PACRGL, MGMT, PKHD1, HEG1, FAM133B, APC, ZNF404, ENO3, TPTE, CPNE7, RPS6KA5, SMG1, PTPRE, FTO, ZC3H11A, MNX1, RIMS2, FUBP3, MBP, PAH, C1QL2, SHANK3, RAPGEF2, CLIP2, EHD2, TBC1D1, INTS8, BTBD7, RNF212B, RNF180, DENND2A, ELAPOR2, ACSS2, AFG1L, CAPN5, CCP110, DCAF6, CFAP61, DPP9, SEMA3C, OSBPL9, PLXDC2, SACK1D, SGO2, CCDC30, ATP1B3, ZRANB2, CYFIP1, ADD1, PCSK6, BRWD1, ZNF428, TMOD3, RORB, PPP2R5C, LARP6, ZNF507, LIX1L, HIF3A, PRRX2, ANKRD18A, ADIRF, CASP3, GIT2, TNRC6B, HHIP, BMP2K, VAV3, DGKZ, KCNQ2, MROH9, MICU1, SVEP1, PTPDC1, ROCK1, BTRC, ARID2, MTMR2, CDH18, LIPA, ZNF761, STKLD1, MUC16, MAPK6, PDP1, FGF2, ACYP2, RTTN, ABL2, VPS13A, ABCA9, NXPH1, PSEN1, PALLD, PLEKHA5, ANKRD44, MED27, BPTF, UBAC2, KHDRBS3, ZNF585A, TRDN, BLZF1, APBB2, ARID1A, RUNDC3B, CLSTN2, SKOR1, NEO1, ZNF292, TMTC1, HGSNAT, PPP2R3A, LCP1, ZDHHC11B, HBP1, FAM185A, ZFAND3, LRRC8D, CREB1, SUPT3H, ROBO1, REEP3, NPTX1, LILRB1, FYN, BARX2, MFAP3L, DCLK1, FCMR, CSE1L, ZBTB34, MSH2, FAM13B, ATP8B4, SERTAD4, ANKRD28, DLEU7, CHPT1, ZNF410, KLRC3, ZFR, NAT9, SPATA9, ZNF609, ZNF573, FIP1L1, UBR4, IGF2, UBE2H, FTCDNL1, SHOC2, NKAIN2, CLVS1, TAF5L, CADM2, SDK1, PBRM1, ANKRD29, CYLD, FUT9, PPP1R16A, CEP290, CORO1C, NHLH2, RASEF, NOX4, MON2, SPIRE1, LTA4H, FAM227A, NCOR2, RAB28, NFAT5, ELMO1, AK2, EPCAM, ADARB1, ZNF665, PDE1A, RDX, CDK5RAP2, DNAJC1, SMARCAL1, FAM13C, C11orf58, OVOL2, AKAP6, VKORC1L1, MEF2A, FCGR2A, SPOCK1, IFT74, DAAM2, HOXD9, CHD2, MMS19, SECISBP2L, EFNB2, PIGC, PXMP2, LMTK2, TWSG1, ATF6, RHOBTB1, EPG5, ADGRB3, RUNX3, JSRP1, RNF217, FAM110D, LAMA2, ATF1, MATR3, ULK4, GPS1, USP34, NCOA3, C1orf35, PMF1, MATN2, MAPK11, FRMPD1, SLC66A3, DOCK3, AFF4, HAUS8, TMEM245, SEMA6B, FLRT3, NDFIP2, MYSM1, RGL1, APAF1, PTPRC, RYBP, REPS1, MEGF9, KLF3, PPIL4, PIK3R1, ITSN2, ATP6V1D, ZNF98, ERI1, FAT4, RAPGEF5, ANKH, RAPGEF1, ABCA5, OSCP1, HOOK2, CD2AP, HELZ, PLEKHG1, ZIC5, PHIP, GTF2H2, EEPD1, NCKAP1, BMPR2, AGBL1, ADAP1, MFF, TRIM29, PSMD11, DLG1, TAOK3, RTN4, TTC28, CTNND1, CTDSPL, QKI, CLASP2, PPP4R3A, NFKB1, DNER, FAM131B, NAV3, INAFM1, ACOT12, CDC40, GRM3, PDLIM5, SH2B3, PDZRN3, ALDH1A1, HMBOX1, MIGA1, ZNF689, LDLRAD3, AK4, AAMDC, ATP6V0C, PPM1H, PCDH15, CCDC122, RSBN1L, POTEB, HMGB1, MTF2, ABCA6, MACF1, ZNF461, BTG3, KCNIP3, SEC14L6, CD177, CA7, CCDC106, EMC3, MDGA2, DIPK2A, ERC1, STAU1, NOCT, PCM1, AACS, DHX57, IPO11, PFKL, ZFAND2A, SATB1, ATOSA, RAX, PSME4, WDR26, GRIA2, WDR20, GRID2, VPS41, COX7B2, SHH, FGGY, TRIR, PIP4K2A, LPXN, RAP1A, PALM2AKAP2, KCNJ12, TM6SF1, WDFY1, PRP4K, SNTG2, SLC60A2, NBPF1, BRSK1, ADAMTSL1, SYT9, BIVM, ABCA1, PTPRT, RPL7, FERMT2, PLAAT5, RASA4B, SAAL1, ALG6, CTSH, LRP4, TBL2, FOXO3, ATF7, RMND5A, PROX1, AKAP8L, LCA5, PAPOLA, PHACTR4, TYW1B, SDCCAG8, TMTC3, DPYD, KCTD18, ATRN, IQCJ-SCHIP1, WDFY2, EFNA5, CLN6, SASH1, ANKRD55, DOCK1, BRPF1, PRDM11, USP53, LSR, PTPRD, BRMS1L, GPR85, ANK2, RALGPS1, RAB11FIP4, TMED8, LONRF2, ZW10, LARP4B, NKTR, CLCN3, ANXA4, JAKMIP1, SNX16, FGF20, FKBP15, SLC12A2, PRXL2A, ATP6V0E2, CAMK1D, MRPL50, ZBED6, ANKRD12, EZR, C4orf51, IL12RB1, CNTNAP5, SLC4A4, HMGXB4, PPM1F, PUM2, TCF4, E2F1, PKIB, SRSF3, ADAM17, PNPT1, LSAMP, ORC4, PRKD1, NCAPG2, FAM171B, ZEB2, ZSWIM6, ASAP1, CARMIL1, ADAM29, MAST4, GRN, CALCB, SPDYE9, ARK2N, CWF19L2, MAGI2, CLMN, EXOC4, GRIN2A, PDE4D, TRMT11, AGBL4, WNK4, OR6J1, DOCK5, TCF24, ZBTB35, UBE2D3, NBEA, ATXN10, RFTN2, SLC7A1, CRTC3, IFIH1, IGFL4, CTC1, SCD5, ITCH, TRPC1, MAML2, GDPD1, USPL1, SEMA6D, TP53INP2, NOL7, FAF1, FBXL17, LPGAT1, SGIP1, SLC22A23, PKP4, NECTIN2, CCN2, TCF7, ZNF253, MAGI1, VPS13B, PBX1, PLPP3, MOB4, DNAAF11, CLN3, PML, PTDSS2, GSPT1, TBC1D5, FCHO1, TP53TG3, HMGCLL1, ZNF18, CDH10, SIN3B, WWP2, PTPRZ1, RGS20, COG5, ASAP2, ZNF626, PDXDC1, MATCAP2, ALKAL1, MACO1, ADAM9, ZNF107, SNX25, ZNF675, ERBIN, DDX31, MANBAL, CNKSR3, MRTFB, SH3PXD2A, DAP3, TMEM238, NALCN, ETF1, KIF5B, GFM2, IFTAP, KANSL3, FBXW4, ATP13A4, PPP2R2C, GTF2H2C, CDH13, XKR6, VPS54, HACD4, UCK1, TRIM13, LEPROTL1, CTNND2, SLC41A3, DENND10, BICRA, SLC17A7, VTI1A, PARK7
Column: 41467_2021_21365_MOESM5_ESM.xlsx-Supplementary_Data_2-Unnamed_11
Caption: We investigated local histone adaptations in ELA subjects using diffReps34. A total of 51**2**  Supplementary Data 2

Genes (200): IFITM3, EDN1, GBP5, CCL2, CCL11, IRF7, CYP27B1, IFNGR2, CCL22, PML, JAK1, ADAMTS13, NR1H2, SYNCRIP, TRIM34, HLA-A, ACTG1, IRF6, NOS2, STAR, GBP2, STXBP1, MT2A, CCL24, TRIM5, CALCOCO2, UBD, IRGM, CCL21, PARP14, SOCS1, SLC26A6, CAMK2G, KIF5B, KYNU, CDC42, MRC1, HLA-DQA2, IL12B, IFNGR1, DAPK3, XCL1, HLA-C, IRF4, BST2, SHFL, IRF2, STXBP3, WAS, CDC42EP4, GCH1, SP100, TRIM68, VCAM1, TP53, MYO1C, PTPN2, PDE12, HLA-E, TRIM8, RAB20, STXBP2, STXBP4, JAK2, CRIPTO, HPX, GBP4, ACTR3, SLC11A1, HLA-DRB5, RPL13A, CDC42EP2, TXK, PIAS1, ACTR2, HCK, HLA-B, OAS3, CCL16, MEFV, SNCA, RAB12, HLA-DPB1, WNT5A, IFNG, RAB43, NUB1, CCL13, CASP1, CIITA, PARP9, GAPDH, SUMO1, TLR2, DAPK1, NCAM1, TLR3, HLA-G, IRF8, CCL25, EPRS1, HLA-DRB1, NLRC5, RAB7B, CD40, HLA-DQB2, CAMK2D, CLDN1, FLNB, CD47, TRIM31, CCL4, IFITM2, MED1, CCL3L1, GBP1, CCL1, HLA-DPA1, OASL, HFE, ACOD1, CCL26, HLA-DRA, VAMP3, TLR4, MID1, ZYX, CXCL16, EVL, IFITM1, TRIM25, VPS26B, STX4, CCL5, CCL18, HLA-DQB1, CCL3L3, SLC30A8, CD58, XCL2, IRF1, HLA-DRB4, OAS2, IRF3, VIM, GBP3, CITED1, IL23R, CCL23, TRIM22, CCL3, LGALS9, OAS1, FCGR1A, CX3CL1, CCL15, HSP90AB1, HLA-DQA1, HLA-F, ARG1, GBP7, IL12RB1, CCL8, SIRPA, IRF5, CD44, STX8, AQP4, CCL7, SOCS3, KIF16B, B2M, FASLG, ASS1, ICAM1, NR1H3, TRIM26, STAT1, IRF9, PTAFR, CCL20, GBP6, GSN, HLA-DRB3, CDC37, CCL19, NMI, SEC61A1, CCL14, CCL17, PRKCD, PPARG, CAMK2A, TRIM62, IFI30, TRIM21, OTOP1, AIF1, TRIM38, CAMK2B
Column: 41467_2021_21365_MOESM16_ESM.xlsx-Fig7c-GSEA_Gene_Set_GO_RESPONSE_TO_INTERFERON_GAMMA

Genes (452): CYP7B1, VEGFA, UMODL1, AIMP1, CCL8, DBH, VPREB1, THBD, PTN, TREM2, GREM1, ITGB3, TNFRSF14, SELL, SOS1, MMP28, SELP, MSMP, ADAM17, GYPA, KLRK1, ADA, PDE4D, XG, TNFRSF11A, TGFB1, FFAR2, PIK3R2, GP2, IL17RA, XCL1, CCL15, PODXL2, CXCL10, WASL, CCL11, CXCL3, TNFRSF10B, BCR, WDR1, S100A9, MIA3, VEGFB, PECAM1, NLRP12, OLR1, GCSAML, ITGA6, CSF1, MADCAM1, WNK1, KITLG, MOSPD2, HOXA7, PTAFR, GPR183, CXCL16, P2RX4, GPSM3, RAC1, RHOG, MAPK3, AIRE, IL1B, APOB, CKLF, MMP1, HMGB1, ITGA9, CD34, ANGPT1, ATP1B1, ITGAX, TAFA4, F11R, IGL, CEACAM6, PLCB1, MYO1G, MIF, SLIT2, PIK3CG, TIRAP, FCAMR, GYPB, FUT7, MAPK1, EPCAM, THBS1, CXCR3, STK10, MCOLN2, S100A14, EDN2, GPR15LG, COL1A1, CCL17, ADAM10, GBF1, CCL13, GLG1, PF4V1, HRH1, FADD, C5AR1, MAPK14, SIRPA, AKIRIN1, STK39, SRP54, TNFRSF18, PGF, DEFB104A, CYP19A1, RHOH, ADD2, GYPC, CAMK1D, CCL3L1, PF4, C5AR2, CD47, HMOX1, PLA2G1B, CORO1A, LYST, LYN, CXCL1, ADTRP, MSTN, ITGA2B, SLC7A11, JAML, CXCL8, BST1, CHGA, EPX, PIK3CD, CDC42, PIK3CA, PREX1, FYN, BDKRB1, H2BC1, FN1, EDN3, TNFSF11, CD99, CCN3, S100A8, S1PR1, CCL3, CD200, CSF3R, DEFA1B, GPR15, CCL22, ITGAM, KLRC4-KLRK1, ELANE, CCL14, SDC1, PROS1, ATP1B2, SLAMF8, SAA1, CD58, SLC7A5, ALOX5, SELPLG, GOLPH3, CCL28, MMP14, APOD, CCL2, JAGN1, ITGA4, CEACAM8, VAV1, THBS4, BSG, XCL2, THY1, ICAM1, AGER, PRSS56, SBDS, SLC16A8, PTK2, F2RL1, IRAK4, SLC16A3, ANXA1, AIF1, AKT1, MYH9, CD84, PSG1, CCL23, JCHAIN, PPIA, JAM2, CD99L2, TRPV4, PYCARD, ITGAL, ARTN, CD74, ITGA3, MAG, CXCL12, RET, CCL1, CCR6, CRK, CREB3, RARRES2, NBL1, SLC12A2, MSN, CCL25, INPP5D, TEK, TRPM2, PLG, CALR, WNT5A, CXCR4, GATA3, TNF, CCR5, PRTN3, SLC7A7, STAT5B, CXCL5, ANO6, PTPN6, ARHGEF5, PPIB, IL6R, FOXJ1, KIT, IL27RA, DPEP1, PLVAP, SELE, GPR18, CSF1R, ZP3, SLC7A6, LEP, COL1A2, MCU, PLA2G7, SFTPD, VEGFC, MERTK, VEGFD, MPP1, IL17A, CCL5, OXSR1, CCL24, IL34, CXCL2, DUSP1, SHC1, LGALS9, SRC, FUT9, CCL4, CXCL17, CEACAM5, ABR, CD81, CEACAM3, S100A7, FLT1, UMOD, CX3CR1, RIPK3, SCG2, F7, YES1, VPREB3, LRCH1, VAV3, PIK3CB, ANGPT4, GAS6, CNR2, MTUS1, C5, EMILIN1, C3AR1, CMKLR1, ADGRE2, SERPINE1, CCR1, CCL3L3, KARS1, CD177, ANGPT2, SYK, CALCA, ADAM8, CXCL14, MDK, ITGB1, PTPRO, ITGB2, DDT, IL23A, CD48, SDC4, HCK, CH25H, JAM3, VCAM1, SLC7A9, C1QBP, CD300H, LGMN, SWAP70, GRB14, PTGER4, NKX2-3, GRB2, S100A12, SLC3A2, DEFB124, CAV1, ZNF580, GCNT1, PTK2B, SLC16A1, DYSF, SPNS2, SPN, PIK3R1, LCK, TNFRSF10A, GPC1, FCER1G, CXCL6, DEFA1, GRB7, SLC7A8, RIPOR2, CRKL, CCL26, ITGAV, DEFB104B, CEACAM1, RHOA, CD9, SDC2, CCL18, TNFSF18, STAP1, CXCR2, NCKAP1L, EPS8, PTPN11, ROR2, ITGA1, NUP85, CXCL9, CCL27, PPBP, CRTAM, CXCL13, PDGFD, GCSAM, DOK2, PIP5K1C, EDN1, AZU1, CCL16, L1CAM, CCL20, CD244, IL4, BMP5, ITGB7, CD2, CXCL11, CCL19, SLC8B1, PLCG1, CXCR1, RAC2, RPS19, TGFB2, SELENOK, TREM1, FUT4, GP6, CCL7, CCR2, IL6, SLC7A10, ECM1, CXADR, P2RY12, CXCR5, TRPM4, ESAM, TNFSF14, ITGA2, APP, DPP4, MST1, ZAP70, EDNRB, IL10, SIRPG, PDE4B, HSD3B7, IGLL1, PPIL2, IL33, IL17RC, DOCK8, CX3CL1, LGALS3, TMEM102, LBP, DNM1L, ATP1B3, F2, CD44, ADORA1, DAPK2, ROCK1, FPR2, CD200R1, IL16, SDC3, CCR7, FER, TNFRSF10D, PDGFB, TBX21, CCL21, IL1R1, IL12A, CD300A, ITGA5, PADI2, SMPD3, B4GALT1
Column: 41467_2021_21365_MOESM16_ESM.xlsx-Fig7d-GSEA_Gene_Set_GO_LEUKOCYTE_MIGRATION

Paper: PMC7892573 (part 1 of 2)
